Gene lists read by software from the paper's tables and supplementary files (Rummagene). Names were converted to human gene symbols, whatever the organism studied; row order is not kept.

Genes (16): ACTB, ALDOA, G6PD, GAPDH, HDAC2, HMBS, HPRT1, KDM1A, KDM1B, KDM5A, PFKP, POU5F1, SALL4, SIRT1, TMLHE, YWHAG
Column: 11033_2024_Article_9319.nxml-Table_1-Gene_symbol

Genes (6): ACTB, GAPDH, HMBS, HPRT1, PFKP, YWHAG
Column: 11033_2024_Article_9319.nxml-Table_2-Gene_name

Genes (12): ACTB, ALDOA, G6PD, GAPDH, HMBS, HPRT1, KDM1A, KDM1B, POU5F1, SALL4, SIRT1, TMLHE
Column: 11033_2024_Article_9319.nxml-Table_3-Gene_symbol

Paper: PMC10899281
